Paper: PMC6798078
Gene lists read by software from the paper's tables and supplementary files (Rummagene). Names were converted to human gene symbols, whatever the organism studied; row order is not kept.

Column: fimmu-10-02250.nxml--Target; fimmu-10-02250.pdf-13-Target
Caption: and homing function, such as IL-2, IL-7, and chemokine (C-C motif) ligand 19 (CCL19) (**Table 5**)  Published clinical targets of CAR-T therapy for solid tumorsEGFRvIIIEGFRGD2IL13Rα2HER2CAIXMesothelinMUC1CEABCMAc-MetPSMATAG72
Genes (7): CA9, EGFR, ERBB2, FOLH1, MET, MUC1, TNFRSF17
